Source: Rummagene, which extracts columns of genes from supplementary tables. Genes are given as human symbols even where the study used another organism, and not in the table's order.

Genes (6): CMPK1, DICER1, DNMT1, HMGB2, SLIT2, SLIT3
Column: ppat.1007578.s003.docx-0-Target
Caption: Ltd, Nanjing, China. The sequences of the primers for PCR could be found in **S3 Table**  A list of sequences of specific primers for qPCR mentioned in the text.(DOCX)  Click here for additional data file

Paper: PMC6370251
